Paper: PMC6775598
Gene lists read by software from the paper's tables and supplementary files (Rummagene). Names were converted to human gene symbols, whatever the organism studied; row order is not kept.

Column: jcav10p5173.nxml--Variables
Caption: Table **2**  Recurrence-free survival analysis of HLA family genesPatients (n=212)HLA-ALow expressionHigh expressionHLA-BHLA-CHLA-DMAHLA-DMBHLA-DOAHLA-DOBHLA-DPA1HLA-DPB1HLA-DQA1HLA-DQB1HLA-DQB2HLA-DRAHLA-DRB1HLA-DRB4HLA-DRB6HLA-EHLA-FHLA-G
Genes (18): HLA-A, HLA-B, HLA-C, HLA-DMA, HLA-DMB, HLA-DOA, HLA-DOB, HLA-DPA1, HLA-DPB1, HLA-DQA1, HLA-DQB1, HLA-DQB2, HLA-DRA, HLA-DRB1, HLA-DRB4, HLA-E, HLA-F, HLA-G
